Paper: PMC11395840
Source: Rummagene, which extracts columns of genes from supplementary tables. Genes are given as human symbols even where the study used another organism, and not in the table's order.

Column: fgene-15-1352480.nxml-TABLE_3-Gene; DataSheet2.pdf-5-SCN1A
Genes (5): CADPS, DYRK1A, SCN1A, SCN2A, SHANK3

Column: DataSheet2.pdf-0-Gene_or_SNP
Genes (16): ADNP, ARID1B, CHD8, CNTNAP2, DYRK1A, FOXP1, GRIN2B, KCNQ3, KMT5B, POGZ, PTEN, SCN1A, SCN2A, SHANK3, SLC6A1, SYNGAP1

Column: DataSheet2.pdf-10-Gene
Genes (7): CHD8, CNTNAP2, KCNQ3, KMT5B, SCN1A, SCN2A, SLC6A1

Column: DataSheet2.pdf-11-SCN2A
Genes (5): ARID1B, CHD8, SCN1A, SCN2A, SHANK3

Column: DataSheet2.pdf-12-CHD8
Genes (7): ARID1B, DYRK1A, FOXP1, GRIN2B, SCN1A, SHANK3, SLC6A1

Column: DataSheet2.pdf-13-SCN1A
Genes (5): ARID1B, CNTNAP2, GRIN2B, SCN1A, SCN2A

Column: DataSheet2.pdf-14-Gene
Genes (6): ARID1B, CNTNAP2, DYRK1A, SCN2A, SHANK3, SLC6A1

Column: DataSheet2.pdf-15-SHANK3
Genes (7): ARID1B, DYRK1A, FOXP1, PTEN, SCN2A, SHANK3, SLC6A1

Column: DataSheet2.pdf-17-SLC6A1
Genes (5): ARID1B, CHD8, SCN1A, SCN2A, SLC6A1
